Source: Rummagene, which extracts columns of genes from supplementary tables. Genes are given as human symbols even where the study used another organism, and not in the table's order.

Genes (83): ABAT, ANGPT1, ANKRD40CL, BDH1, BST2, C9orf152, CDKN3, CLDN1, CLIC6, CLMN, CMPK2, DDX60, DHX58, DOP1B, E2F2, FBXO32, GCLC, GINS2, GRIK4, H2AC15, H2BC15, HELZ2, HERC6, IER3, IFI27, IFI44, IFI6, IFIT1, IFIT3, IFIT5, IFITM1, IRF8, IRF9, ISG15, KCNK15, KCTD15, MAP3K7, MAPT, MROH6, MX1, NAXD, OAS1, OAS2, OAS3, P2RY6, PACSIN3, PARP10, PARP14, PARP9, PDZK1, PGAP3, PLPPR3, PLSCR1, PNMT, PSMB8, RCBTB1, RHAG, RIGI, RIPOR3, RNF7, SAMD9, SHFL, SIPA1L2, SLC15A3, SLC25A46, SLC2A10, SOWAHA, SRCIN1, SUN5, SYPL1, TGFB3, THRSP, TNFSF10, TRIM34, TRIM52, UBE2L6, UNCX, VEGFB, VPS18, WFIKKN2, XAF1, ZBTB16, ZCCHC2
Column: 12943_2025_2510_MOESM2_ESM.xlsx-6-Unnamed_9

Genes (280): ACAA2, ACCS, ACO1, ACOX2, ADAR, ADCY1, AHCY, AIFM3, ALCAM, ALDH4A1, ALS2CL, ALYREF, ANKRA2, ANXA1, ANXA6, APBB2, APOD, APOL6, ARHGAP4, ARHGEF25, ASF1B, ATP6V0D1, AZGP1, B2M, B4GALT2, BCL2L2, BHLHE40, BLMH, BNIP3, BST2, C12orf76, C1QBP, C3orf52, C6orf141, C9orf152, CALCOCO1, CAP2, CAPS, CARF, CCDC86, CCND3, CCNO, CCT2, CDC20B, CDC25A, CDC6, CDK5RAP1, CENPX, CLDN12, CLIC6, CLMB, CLMN, CLSTN2, COL12A1, COL18A1, COL4A5, COL4A6, COL5A2, COL6A1, COPS3, COTL1, CPTP, CREB3, CRISP3, CTSK, CXCL14, CYB5B, CYB5R4, CYP4X1, DDIT4, DDX60, DDX60L, DENND6B, DEPTOR, DERPC, DGLUCY, DHRS13, DHX58, DIP2A, DQX1, DTL, DTX3L, DYNC1LI1, EEF1A2, EIF2AK2, EIF4A1, ENC1, ERAP2, EXO1, FAM219B, FAM222A, FAM229A, FKBP14, FOXH1, FOXJ1, FSTL1, GAS6, GATAD1, GDAP1, GINS2, GINS4, GJA1, GLRX3, GSAP, GTF3A, H3C6, HAUS2, HELZ2, HERC6, HGH1, HLA-A, HLA-DQB1, HLA-F, HPN, HSP90AA1, HSPD1, HSPH1, IFI35, IFIH1, IFIT1, IFIT5, IFITM1, IFT25, IGFBP5, IKBKB, IPO4, IRF7, IRF9, IRS1, ISG15, JMJD6, JRKL, KCNE4, KIAA1549, KITLG, KLF8, KLHL24, KRABD2, KRT8, LDHA, LGALS3BP, LPIN3, LRRC59, LTBP2, MAP1B, MAP3K10, MAP6D1, MAPT, MCM10, MCM5, MCOLN3, MLXIPL, MRM2, MRPL37, MRTO4, MSH5, MYBL1, N4BP2L2, NABP1, NDN, NDUFAF8, NFATC4, NKPD1, NLRC5, NME1, NPNT, NT5DC2, OAS2, OASL, ODAD1, ODC1, OLA1, OSBPL7, P2RY2, P4HTM, PAMR1, PAN2, PAOX, PARP10, PARP9, PCED1A, PCMTD2, PCP4, PDE8B, PDZK1, PHF7, PLEKHA4, PLPPR3, PLSCR1, PODXL2, POLA2, PPM1K, PRIM1, PROCA1, PSG9, PSMB8, PTGES, PTGES2, PVR, R3HDM2, RAI14, RALGPS1, RBL2, RCC1, RIGI, RIMS4, RIPOR3, RMI2, RNF213, ROBO2, RORC, RPS6KA1, RPSA, SAMD9, SAMD9L, SAXO2, SCARA3, SDC1, SELENBP1, SELENOW, SEMA6B, SFN, SH2B1, SHFL, SHISA2, SIPA1L2, SLC1A4, SLC25A13, SLC25A46, SLC4A8, SLC7A5, SLITRK6, SNRNP25, SOD3, SOWAHA, SP100, SPINK5, SRM, SRSF5, STAT1, STAT2, SULF1, SYNPO, TFCP2L1, THBS3, TMEM11, TMEM8B, TNC, TOMM40, TOMM5, TP53INP1, TRANK1, TRIM14, TRIM56, TRIP13, TTLL12, TUBB, TUBB6, TXLNB, TXNDC16, TYRO3, UBA7, UBE2L6, UCP2, URB2, USP18, UTP4, VAMP2, VWA1, WDR72, XAF1, YBX1, YPEL1, ZBED6, ZKSCAN8, ZNF296, ZNF449, ZNF493, ZNF778, ZWILCH
Column: 12943_2025_2510_MOESM2_ESM.xlsx-9-Unnamed_1; 12943_2025_2510_MOESM2_ESM.xlsx-9-Unnamed_8

Genes (360): AARD, ABAT, ABCA12, ABCC11, ABCC12, ABCC3, ABCG2, ADGRF1, ADORA1, AKAP12, AKR1C2, AKR1C3, AMOTL1, ANK1, ANK2, ANKRD34A, AOC1, APAF1, APOD, APOL1, APOL6, ARTN, ASPNAT, BANP, BCHE, BGN, BHLHE40, BIN1, BIRC3, BMP7, BOC, BRWD3, BST2, C18orf54, C19orf33, C1orf21, C3, C9orf152, CALD1, CAMK1D, CAMK2B, CARD9, CASP1, CASP4, CCDC77, CCDC85A, CCL22, CCL5, CD40, CDC42EP3, CDKN1A, CEP19, CFB, CHRNA3, CHST11, CHST3, CLDN8, CLGN, CLIC6, CLMN, CMPK2, COL26A1, COL5A1, COL9A2, CRABP2, CREB3L4, CSF1, CXCL14, CYP26B1, CYP4Z1, CYRIA, DAB2, DDIT3, DDO, DDX60, DHRS2, DHX58, DIO2, DLX2, DOCK10, DOCK11, DOCK8, DPYSL3, DUSP15, DUSP3, EFNA5, EFNB2, EGLN3, EIF2AK2, ELF3, EPAS1, EPGN, EPHA2, EPHB2, EPSTI1, ERVMER34-1, ESR1, ETS2, ETV7, EXTL1, F2RL1, FAM110B, FAM167A, FAM43A, FBLN1, FBXO32, FGFBP3, FJX1, FLNC, FLRT3, FOXC1, FRMD3, FSCN1, FSTL1, FYB2, GADD45A, GATA4, GBP1, GBP4, GDF15, GDPD1, GEM, GFOD1, GJB2, GLT8D2, GPR132, GRAMD2A, GRB7, GRIK4, H1-2, H2BC15, HERC5, HERC6, HLA-DQB1, HLA-F, HOXB6, HS3ST3B1, HSD3B7, HSPA8, HTR1D, HTRA1, IDI2, IFI27, IFI35, IFIH1, IFIT2, IFIT3, IFIT5, IFITM1, IGIP, IL32, IL6R, INSYN1, IRF9, ISG15, ISG20, ITGB6, ITGB8, IVL, JAG1, KAZN, KCNB1, KCNC1, KCNC4, KCNK5, KIAA1217, KIF27, KIF5C, KIRREL1, KMO, KRT4, KRT80, LAD1, LAMB3, LAMP3, LDLRAD3, LGALS3BP, LIMCH1, LIN7A, LRCH3, LRRN1, LRRN2, LRRN3, LTBP2, LYN, LYPD6B, MAFB, MAGEA10, MAML3, MAP1B, MBP, MCAM, MELTF, MET, MFSD2A, MGLL, MMRN2, MOB3B, MOGS, MT2A, MX1, MYB, MYCL, MYO1B, MZB1, NABP1, NANOS1, NCAM2, NEDD9, NES, NIPAL4, NKX1-2, NKX3-1, NPR3, NR4A1, NUAK1, OAS1, OAS2, OAS3, OASL, OLFM2, PADI3, PANK1, PARP10, PARP12, PARP14, PCDH20, PCDH7, PCDHA1, PCSK6, PDE9A, PHLDA1, PHLDB2, PITPNM3, PLAAT4, PLAU, PLCB4, PLEKHF1, PLEKHG4, PLPPR3, PLSCR1, PLXNA2, PML, PNPLA7, PRAG1, PRICKLE1, PROB1, PROS1, PSMB9, PTCHD1, RAB31, RAB7B, RAP1GAP, RASL11B, RBBP8NL, RDH16, RELB, RET, RGS16, RIGI, RIPOR3, RMDN3, RND3, RSAD2, S100A9, SACK1A, SAMD9, SAMD9L, SCARA3, SEC14L5, SEMA3B, SERPINA3, SFMBT2, SH3KBP1, SHFL, SIPA1L2, SIRPA, SLC15A3, SLC25A18, SLC25A42, SLC25A46, SLC25A48, SLC2A10, SLC30A1, SLC9A2, SLF1, SMARCD3, SMPD3, SNCG, SOCS3, SOWAHA, SP100, SP110, SP6, SPDEF, SPINK5, SPOCD1, SPSB1, SRARP, SRGAP1, SRGN, SSTR2, ST6GALNAC2, ST8SIA6, STARD10, STAT1, STAT5A, STEAP1, STEAP3, STMND1, STON2, STXBP5L, SUSD2, SUSD5, SYNGR3, SYT12, SYTL4, TFF3, TGM2, THSD7A, TM4SF1, TMC5, TMEM106A, TMEM40, TMEM92, TMPRSS2, TMPRSS4, TMT1B, TNFAIP2, TNFAIP3, TNFSF15, TNS1, TP63, TPM1, TRIM21, TRIM22, TRIM3, TRIM9, TUBA4A, TUBB2B, TXNRD1, TYMP, UBA7, UBE2L6, UCHL1, USP18, VCX3A, VDR, VSIR, WNT4, WNT5A, XK, XKR7, XYLT2, ZBED8, ZBTB16, ZFHX2, ZFP14, ZNF608, ZWILCH
Column: 12943_2025_2510_MOESM2_ESM.xlsx-9-Unnamed_15; 12943_2025_2510_MOESM2_ESM.xlsx-9-Unnamed_22

Genes (411): A1BG, ABCD4, ACE, ACTA2, ADAP2, ADGRG3, ADGRL2, ADM2, AGBL2, AGPAT4, AGR3, AHR, AIF1L, AIFM2, AK7, AK9, ALDH1L2, ALDH3B2, ALKBH7, AMPH, ANK2, ANKMY1, ANKRD34B, ANKS1B, APOL6, AQP3, ARHGAP15, ARHGAP42, ARL6IP1, ARTN, ASPHD1, ASPM, ATF4, ATG16L2, ATG5, ATG9A, ATP13A4, B4GAT1, BATF2, BBOF1, BFSP2, BOC, BRI3BP, BTBD1, BTN3A1, BTN3A2, C1orf116, C20orf96, C2CD2, C2orf81, C3, CAMK2N1, CAMKMT, CAPN13, CARD10, CARF, CBX1, CCDC146, CCDC191, CCDC40, CCDC43, CCDC47, CCDC74A, CCL5, CCT6B, CD74, CDC42EP3, CDC45, CENPK, CERK, CFAP157, CFAP20DC, CFAP276, CFAP300, CFAP70, CFAP73, CFAP91, CFAP92, CFB, CHIC1, CILP2, CLSTN1, CMPK2, CMTM4, CNTD1, COL12A1, COMMD3-BMI1, COPZ2, CRLF1, CSGALNACT2, CSKMT, CTSO, CTSS, DAZAP2, DCTN6, DDIT3, DDX60L, DHX58, DIRAS1, DNAAF1, DNAAF11, DNAAF4, DNAAF8, DNAH12, DNAH3, DNAI1, DNAJB6, DNASE1, DNMBP, DRC10, DRC2, DRC3, DRC9, DSCAML1, DUSP3, DZANK1, E2F7, EBF4, EFCAB12, EFNB2, EFR3A, EGLN3, ENDOD1, ENKUR, ENO4, ENOPH1, EPHB6, EPSTI1, ESYT1, ETFDH, FAM167A, FANCI, FANCL, FANK1, FBXO32, FCHO1, FGFR4, FLNC, FLT3LG, FN1, FNDC3A, FSCN1, FSIP1, FUBP3, FXYD3, FZD7, FZD9, GATA5, GBP1, GBP4, GCLC, GFRA1, GLB1L, GMPR, GNB1L, GOLT1B, GPD1L, GRHL3, H2AC6, H2AC8, H2BC26, H2BC8, H4C8, HCN2, HERC5, HERPUD1, HFE, HINT3, HLA-B, HLA-DRB1, HLA-F, HLF, HMGCS2, HNF4G, HOATZ, HSD17B14, HTATIP2, IFI16, IFI44, IFI44L, IFIT2, IFIT3, IFITM3, IGFBP5, IGFBP6, IGSF8, IL18, IQCH, IRF1, IRF9, IRGQ, ISCA2, ISG15, KAZN, KCTD5, KIAA0040, KIF6, KLHDC7B, KLLN, KNSTRN, KRT222, LAMC2, LDLRAD1, LMBRD1, LMO2, LONRF2, LRFN4, LRIG3, LRRC46, LRRC49, LRRC56, LRRIQ1, LRRN3, LYNX1, LYPLA1, MAN2A1, MAP1B, MAP4K5, MAPK10, MAPRE1, MECOM, MICAL2, MKRN3, MMD, MORF4L1, MORN5, MRPS28, MSH5, MT2A, MX2, MXD3, NAALADL2, NANOS1, NATD1, NCEH1, NEDD9, NEK7, NEK8, NETO2, NME1-NME2, NME5, NOP58, NPHP1, NREP, NT5C3A, NUCB2, OAS1, OAS2, OAS3, OASL, OAZ3, ODAD4, OLR1, PAK2, PAQR6, PARP14, PARP4, PARP9, PCDHGA1, PCED1B, PCLAF, PCYOX1, PDE5A, PDE8B, PERCC1, PGAM1, PGBD1, PHLDB2, PI4K2B, PIH1D2, PITPNM1, PKP2, PLEKHA8, PLEKHB2, PLK4, PLOD3, PLSCR1, PMF1-BGLAP, PNP, PNPLA3, POLA2, PROCA1, PRPF3, PRR29, PSAT1, PSMB9, PWWP3B, RAB26, RAB3A, RAD51AP1, RDH16, RDM1, RDX, RGMA, RHEBL1, RIBC1, RIGI, RIMS3, RNF43, RNF7, RO60, ROPN1L, RRM2, RSAD2, RSL24D1, RSPH1, S100A4, S100A8, SAMD15, SAMD4A, SAMD9L, SAXO2, SBNO1, SC5D, SCN1B, SECTM1, SELENBP1, SEMA3A, SEMA7A, SERPING1, SERPINI1, SGPP1, SH3BP1, SHISA2, SHISA5, SLC15A3, SLC39A4, SLC6A14, SLFN5, SLITRK6, SLPI, SMG9, SMPD3, SOCS7, SORBS1, SP100, SPA17, SPAG8, SPATA17, SPC25, SPEF1, SPOPL, SPRY4, SRI, STAT2, STIL, STK26, STMND1, STYX, SVIP, SYNM, TAF13, TAF9B, TAP1, TBC1D8, TCAF1, TCAF2, TCF7, TCP11L2, TEKT1, TEX9, TIAM1, TIPARP, TLR3, TMC5, TMEM107, TMEM140, TMEM154, TMEM168, TMEM181, TMEM209, TMEM231, TMEM62, TMEM63A, TNFRSF18, TNFSF10, TOGARAM1, TPRG1, TRAIP, TRANK1, TRIM21, TRIM22, TRIM29, TRIM5, TRPV1, TSNAXIP1, TSPAN1, TTC12, TTYH1, TUBA1A, UBA7, UBE2L6, UCHL1, USP18, USP43, VCAN, VLDLR, WDR38, WDR49, XAF1, YPEL2, ZBBX, ZC4H2, ZMAT3, ZMYND10, ZNF418, ZNF474, ZNF552, ZNF770, ZNRF2, ZWINT
Column: 12943_2025_2510_MOESM2_ESM.xlsx-11-Unnamed_1; 12943_2025_2510_MOESM2_ESM.xlsx-11-Unnamed_8

Genes (39): CCAR1, CELF1, CPSF1, CPSF2, CPSF6, CPSF7, DARS2, DHX36, DHX9, DICER1, DKC1, EIF2AK2, ESRP1, FIP1L1, GRSF1, HBS1L, HLTF, HNRNPA2B1, HNRNPA3, HNRNPDL, HNRNPF, HNRNPR, HNRNPUL2, KHSRP, MOV10, NSUN2, NUDT21, OAS3, PTBP1, PTBP3, PURB, RPA1, RTRAF, SNRNP70, SSB, STAU1, SYNCRIP, XRCC5, XRCC6
Column: 12943_2025_2510_MOESM2_ESM.xlsx-13-Unnamed_2

Paper: PMC12777463
